Gene lists read by software from the paper's tables and supplementary files (Rummagene). Names were converted to human gene symbols, whatever the organism studied; row order is not kept.

Genes (24): ADCY3 ARNT2 BDNF CPE GRPR ISL1 LEP LEPR LRP2 MC3R MC4R MRAP2 MYT1L NEUROG3 NPY NTRK2 OTP OXT PCSK1 POMC POU3F2 SH2B1 SIM1 TUB
Column: fendo-11-00081.nxml--Gene_symbol
Caption: summarized in Table 2. The prediction values of the identified variants are presented in **Table 3**  Prediction values of the rare genetic variants detected in the obesity cohortMC4RADCY3MYT1LISL1LRP2GRPR

Genes (6): ADCY3 GRPR ISL1 LRP2 MC4R MYT1L
Column: fendo-11-00081.nxml--Gene

Paper: PMC7047210
